Gene lists read by software from the paper's tables and supplementary files (Rummagene). Names were converted to human gene symbols, whatever the organism studied; row order is not kept.

Genes (91): ACKR3, ACP3, ADAM12, AK5, ARID5A, BDKRB1, BMP2, C2CD4A, C2CD4B, CAV1, CCBE1, CDH6, CH25H, CHRNA9, CLIC3, CMKLR2, CXCL6, CYP1A1, DGKI, DKK1, DRAXIN, ELFN1, F2RL1, FAM43A, FGL2, FLG, FOXC1, FOXO1, GDF5, GNLY, HAPLN1, HMCN1, HS3ST3B1, HSPB7, HTR2A, IFNE, IL11, KCNK2, KRT15, KRT19, KRT34, KRT7, KRT81, KRTAP1-1, KRTAP1-5, KRTAP2-3, L1CAM, LEF1, LFNG, MEGF10, MEGF6, MMP10, MMP3, MTUS1, MUC5AC, NFE2, NKD1, NR2F1, NTN4, ODAPH, PARM1, PF4V1, PITX3, PMEPA1, POSTN, PPARGC1A, PPP1R14A, PPP1R14C, PRR5L, PRSS35, PSG4, PTGDS, PTX3, RPTN, SCG2, SECTM1, SFRP2, SLC6A2, SMAD3, SNCA, SNCG, SOBP, SSTR2, STK38L, TAFA3, TMEM88, TNFSF11, TNXB, VSIR, WNT7B, WSCD1
Column: 41598_2024_Article_56845.nxml-Table_1-Ensembl_gene_ID

Genes (94): ACKR3, ACP3, ADAM12, AK5, ARID5A, BDKRB1, BMP2, C2CD4A, C2CD4B, CAV1, CCBE1, CDH6, CH25H, CHRNA9, CLIC3, CMKLR2, CXCL6, CYP1A1, DGKI, DKK1, DRAXIN, ELFN1, F2RL1, FAM43A, FGL2, FLG, FOXC1, FOXO1, GDF5, GNLY, HAPLN1, HMCN1, HS3ST3B1, HSPB7, HTR2A, IFNE, IL11, KCNK2, KRT15, KRT19, KRT34, KRT7, KRT81, KRTAP1-1, KRTAP1-5, KRTAP2-3, L1CAM, LEF1, LFNG, MEGF10, MEGF6, MMP10, MMP3, MTUS1, MUC5AC, NEFL, NFE2, NKD1, NR2F1, NTN4, ODAPH, PARM1, PDE10A, PF4V1, PITX3, PMEPA1, POSTN, PPARGC1A, PPP1R14A, PPP1R14C, PRR5L, PRSS35, PSG4, PTGDS, PTX3, RFLNA, RPTN, SCG2, SECTM1, SFRP2, SLC6A2, SMAD3, SNCA, SNCG, SOBP, SSTR2, STK38L, TAFA3, TMEM88, TNFSF11, TNXB, VSIR, WNT7B, WSCD1
Column: 41598_2024_Article_56845.nxml-Table_1-Gene_symbol

Genes (42): ABI3BP, AEBP1, CCN1, CRELD1, CRELD2, CTHRC1, DPT, ECM1, EDIL3, EFEMP1, EFEMP2, EMILIN2, FBLN1, FBLN2, FBLN5, FBN1, FBN2, GAS6, HMCN1, LAMA1, LAMA2, LAMA3, LAMA4, LAMA5, LAMB1, LAMB2, LTBP2, MFAP5, MFGE8, MGP, NID1, NID2, PCOLCE, POSTN, SLIT1, SNED1, SRPX, THBS2, THSD4, TNFAIP6, TNXB, VWA5A
Column: 41598_2024_56845_MOESM1_ESM.pdf-0-Abbreviation

Genes (43): ADAM10, ADAM17, ADAMTSL1, ADAMTSL4, CCN2, CD109, CRIM1, CTSA, CTSB, CTSD, FGB, FGL2, HMCN2, HTRA1, HTRA3, IGFBP3, IGFBP5, IGFBP7, ITIH2, LOXL1, LOXL2, LTBP3, MFAP1, MFAP4, MMP1, MMP14, MMP2, P4HA1, P4HA2, PLOD1, PLOD2, PLOD3, SERPINF1, SERPINH1, SLIT2, SLIT3, SPON1, SPON2, SRPX2, TGM2, THBS4, TIMP3, VTN
Column: 41598_2024_56845_MOESM1_ESM.pdf-1-LTBP4

Genes (44): A2M, ADAM9, ADAMTS1, ANXA1, ANXA11, ANXA4, ANXA5, ANXA6, BMP1, COLEC12, CSPG4, CST3, CSTB, CTSC, CTSK, CTSL, CTSS, CTSZ, F10, F13A1, FAM20B, ITIH3, ITIH4, LGALS3, LOX, LOXL3, LOXL4, MASP1, P4HA3, PAPPA, PLAT, PLAU, PLXNB2, PRSS1, SERPINB1, SERPINB2, SERPINB6, SERPINB8, SERPINB9, SERPINC1, SERPINE1, SULF1, TIMP1, TIMP2
Column: 41598_2024_56845_MOESM1_ESM.pdf-2-SERPINE2

Genes (36): ANGPTL2, ANXA2, ANXA3, ANXA7, BGN, C1QTNF5, CCBE1, CLEC11A, CXCL12, DCN, FGF2, FMOD, FSTL1, GDF15, GPC1, GPC6, HAPLN1, HCFC1, HSPG2, LGALS8, LMAN1, LUM, OGN, PLXDC2, PLXNA1, PLXNB1, PLXND1, PODN, S100A11, S100A13, S100A16, SDC1, SDC4, SEMA3A, SEMA3C, VCAN
Column: 41598_2024_56845_MOESM1_ESM.pdf-3-LGALS1

Genes (12): AXIN2, BMP2, CCN2, CCND1, FGF1, GAPDH, LEF1, MMP3, POSTN, RHOA, ROCK1, ROR2
Column: 41598_2024_56845_MOESM1_ESM.pdf-4-Unnamed_0

Paper: PMC10957957
